Paper: PMC6095835
Source: Rummagene, which extracts columns of genes from supplementary tables. Genes are given as human symbols even where the study used another organism, and not in the table's order.

Column: 41388_2018_295_MOESM3_ESM.xlsx-All-Gene_names
Caption: 63 proteins that were decreased (DOWN, blue) upon MASTL overexpression (Fig. 3b and Table **S1**)  Table S1
Genes (2062): CDC25B, RBM15, NCAPH, PSMD4, DIS3L2, LEO1, RALGAPA1, SLC38A2, TRAF7, PCYT1A, PRKAA1, SLK, ARHGAP39, HELZ, TOP2B, STK3, RPS6KB1, SLC1A5, PHRF1, CDK11B, DYRK1A, EPB41, KHNYN, RHPN2, GPATCH8, SYTL4, MXRA7, POLA1, CNKSR1, TBC1D9B, MYOF, SHTN1, WDR20, MRPL55, CHD3, TAB1, SACK1H, TICRR, RCC1, SIPA1L1, EDC4, BRPF1, SMTN, VDAC2, CBX1, INO80B, PNO1, PAM, AMBRA1, BAZ1A, STXBP5, TMEM184B, CUX1, ATG16L1, UBL7, ZNF281, KNSTRN, KAT8, SIK3, SAMHD1, SAR1A, RIF1, ZCCHC7, ZNF318, PEA15, ADARB1, CIAPIN1, VPS13B, PFKM, NT5C1B, PNKP, WDHD1, NSRP1, CCNK, KPNA2, ERC1, PSIP1, MARF1, INF2, RIOK1, SAE1, PRKD2, TAOK1, RBM28, EME1, PTPRK, DOCK6, MYO5A, SP3, SLC23A2, WBP4, SMG9, MRTFA, CD276, HNRNPD, HMGB1, YAP1, SH2B1, MED12, MCM7, RUNDC1, IQGAP1, SRSF11, SMARCAD1, FGD4, SVIL, PXN, FNBP1, XRN2, SLC16A1, CFL1, TUBA1B, DDX20, RPL13, ZNF446, NIFK, SMC4, GOPC, ZCCHC8, GPATCH4, MSANTD2, CDYL, ZNF451, FLVCR1, BCL10, VAMP8, DSCAML1, ZC3H15, ATP1A1, RAB3IP, MCMBP, CAV2, RAVER1, ZC3H4, NUP153, LSM14A, CGN, PRKAR2A, ZNF185, SPATA18, ECT2, TRIM28, FNBP4, OXSR1, ANKRD2, MACF1, SRRM1, NFIC, BRD2, DDX55, SSR3, SYNJ1, TCF7L2, GPHN, YBX3, CDCA3, PHLDB2, SNX1, ZCCHC2, SKP1, PALLD, DNPEP, SRRM2, G3BP2, GIT2, MAGI3, RNF220, CCNY, ARL2BP, PPP1R13L, KIFAP3, PLXDC2, C17orf75, TIMELESS, LYN, DAXX, MAP7D1, ZFP91, EEF1D, CBY1, PSMA3, TLE3, ACAP2, ACSS2, NIBAN2, PUM2, UBA52, HABP4, TRIP10, TK1, NHSL1, MVD, RECQL5, ITPRID2, TECPR2, ELOA, RECQL4, NAV3, METTL22, ERCC6, PARN, ARHGEF5, CBFB, PRR5, DSN1, RPS6KB2, RBM4, PPP1R12C, RBBP7, EBAG9, ZFYVE26, LIG3, SIPA1L3, SSB, RGS3, NUMB, DCAF10, CCM2, KLC4, TNRC18, DGCR8, SMCHD1, PKM, SYNJ2, DGKH, WAPL, SLC9A6, ADRM1, DCLK1, C2CD3, TNIK, GIGYF2, NAF1, ARFGEF1, PPA2, NFATC2IP, SNRNP70, ASAP1, RPP30, PSD4, SHARPIN, FNDC3B, UTRN, OTUD5, RPL27A, PCNT, KALRN, MIB2, AMOTL2, AGFG1, SNX16, EFR3A, IGF2BP2, PRPF31, PRDM10, TBC1D4, CARHSP1, PDPK1, EEF1B2, ZC3H13, NOLC1, CDK13, LIN54, RPS3A, CAMKK1, HDLBP, FZD6, ARHGEF16, TNS1, COPB2, SNX2, ARHGAP10, MBP, NDEL1, PLEKHA5, RAD50, PALM2AKAP2, TRMT1, GGNBP2, DNTTIP2, DDX3X, MCC, GNL1, MEF2D, AEBP2, VIPAS39, SMG7, MTA1, PKN2, KLC1, SLF2, ASPSCR1, PRKDC, FRYL, TRAPPC8, CXorf38, BPTF, ACIN1, NSD1, HS1BP3, BICC1, RIOK2, FMNL1, SAC3D1, GBF1, NAA10, PRPF40A, PI4KB, NVL, MEF2A, VAPA, RANBP1, RADX, ZC3H12C, DDB2, CNNM4, JADE1, TSLIG2, RIPK2, ATP2B1, KCTD1, BRMS1, PRRC2B, C2CD2, RGS12, HAUS6, JPT1, CNOT12, ALS2, CAD, FAM53C, FNBP1L, TNK1, ASCC3, NCK1, WDR24, DOCK7, FRMD6, YBX1, LRCH1, NT5C2, ERBIN, NR2C2, EPB41L2, SMCR8, CEP131, SAP30BP, LIMD1, ENAH, PA2G4, PPFIA1, RNF14, SLC6A15, DNAJC17, SCAF4, UPF1, ANKRD30BL, PIP5K1A, LYSMD1, SRGAP2, RANBP10, MECP2, MDC1, CCDC88C, ASMTL, PPP4R2, MYPN, CDC42EP1, UBA1, WASHC4, NEBL, LARP1B, SLC16A7, KCTD3, HNRNPAB, CAAP1, PTS, RBM10, ANK2, DIAPH1, NUMBL, PTPRA, RAB1A, RELCH, RAF1, PAPOLG, RBM39, PPP2R5E, RPS6KA4, MAP3K3, CRTC1, EIF4G3, USP45, CWF19L2, SCAMP3, TAF1, UBXN7, SLC38A1, RSRC1, PPIP5K1, ABL2, SHC1, RAPGEF6, ASXL2, NUDC, HNRNPA2B1, RBM33, USP36, ANKS3, GFPT2, PLEKHA1, USP8, EIF3H, PLXNA4, SH3KBP1, RUFY1, CTDP1, DNAJC2, NCOA7, PSME3, HNRNPUL1, CPAP, HEATR6, L1CAM, SH3GL1, STRIP1, RETREG3, STRN, HECTD1, CCDC9, SNRNP200, SCLY, USO1, SYMPK, NAB2, PKP4, ACD, GTF3C3, ELF4, MYBBP1A, WAC, MARCHF7, AFAP1L1, CUL4A, ARAP1, ST13, PKMYT1, USP9X, MEX3D, LMO7, BRMS1L, LAS1L, ZFP36, FLNB, NME1, ABLIM3, ANKHD1, ELL, APLF, HERC2, SEH1L, RNF20, LMNB1, PITPNM3, RNF31, NR3C1, THOC2, B4GALT1, KNOP1, PTGES3, NEDD4L, PCDH7, TRAPPC9, NOP14, TCEA1, R3HDM1, DDX47, NEDD1, BDKRB2, METTL3, KIF4A, CALD1, SUPT6H, VAV2, BRD9, MYH9, AKAP8L, SLC12A4, CD274, MAP4K4, STK24, WASHC2C, DDX21, KAT6A, TRIT1, USP42, CAMK2D, NEK3, PFKFB3, ZYX, EIF2B2, HCFC1, BNIP3L, MAST3, RTF2, CSNK1G3, PPP1R9B, DENND5A, SRSF2, DDX17, NOSIP, DENND4A, FRMD4B, FLNA, EHBP1, GPATCH2L, GRIP1, CAVIN1, DDX23, CTNNB1, ARID1B, NDC1, RB1CC1, BRAP, PDHA1, ZMYND8, CBX3, ARHGEF11, NCKAP5L, GALNT7, FBXO42, ANAPC1, LIMA1, ATF7, CMTR1, AASDH, MAP2, IFI16, IQGAP3, FAM53B, EMSY, TDRD3, PTK7, MIER1, BUD13, AKAP1, ZDHHC5, CLIP1, RIC1, PRR11, ZFP36L1, MACROH2A1, ZNF124, PSMD1, RNF213, DOP1A, DDX27, ARHGAP17, RIPOR1, C6orf136, RPL18A, CPD, KTN1, ILF3, MLLT10, STAMBPL1, SART3, CLASRP, SCAF11, RALBP1, SP100, L3MBTL2, DHX34, ROBO1, EVPL, HIPK2, POLA2, C1orf226, FAM120A, DAB2IP, KLC3, ZCRB1, KIF20A, PTPN11, TRIP12, MORC2, TBC1D7, FBF1, SLC12A6, MTOR, DDX24, TOM1L1, IFT54, FAT4, FMNL2, ARID4B, SHROOM3, LARP7, KIF1B, RPLP2, DOCK9, FANCI, BABAM1, MTFR1, NFX1, PLIN3, FHOD3, EML4, PCDH1, TPD52L2, TMEM201, MGRN1, RALY, TMEM40, AKT1S1, FLI1, ARID1A, ITGA6, MAVS, CEP97, NUP43, FAM111A, EFCAB5, KIF3A, GAREM1, HERC1, JMY, TRAPPC14, SAFB, RTKN, FRMD8, ZFAND3, DPCD, LIG1, FYRD1, ZNHIT3, GMPS, FOXK1, TUT4, FBXO38, MPZL1, BCKDK, STMN1, GMIP, NOS1AP, TRAM1, SEPTIN5, TRA2A, HDGFL2, KRT18, ARHGAP32, ERCC6L, SENP7, LARP4B, PLCG1, ELAVL1, CDCA2, SYNPO, BET1, KANSL1, AKAP13, TMOD3, RBL1, SDE2, QSOX1, TEX2, SPECC1L, SPEN, COG5, SAMD4A, BET1L, NFIA, CYLD, RPRD1A, GAS2L3, MSL3, SNX29, PDS5B, SMN2, PPP1R7, DDX41, DNTTIP1, PRKAR1B, SMARCC2, FOSL2, MFF, CERS2, ARFIP1, EIF4ENIF1, PJA1, LLGL2, SLC29A1, ERGIC3, PSMD2, NBEAL2, USP14, TTF1, S100A6, GTF2I, SMG1, PATL1, SH3PXD2B, UBE2O, TMX2, PDE12, EPB41L1, EXPH5, SBNO1, AHNAK2, MSL1, MAP1A, ZHX3, MAP4, RALGPS2, SLC17A7, OGFR, ZFX, MYO3A, PRPF38B, TCF20, MPRIP, PHF12, TOB2, STX10, ARHGAP21, PBXIP1, FERMT2, ZC3HC1, FARSA, CCDC93, NFKB1, CTNNA1, MYO18A, GUCY1A1, TOR1AIP1, DYNC1LI1, MYL12A, NCOA3, ELK3, GIT1, ATRX, HEXIM2, EAPP, PROSER2, DUT, WDR44, SHROOM1, PLEKHA2, CAMSAP2, HSPA4, UBN1, FAM76B, CAP2, HDAC4, COPA, BAG3, POLR1G, PPAN, NEK1, PTK2, PIP4P2, ARFGAP2, ANKRD54, SAMD4B, IBTK, DCUN1D5, PIMREG, EIF3G, ZNF335, PAICS, OSBPL9, MARK2, HDAC7, CARD19, RPUSD2, PSEN2, EIF4G2, RACGAP1, SLC20A1, YTHDC1, WIZ, NAP1L4, PEX19, CTNNBL1, PRICKLE2, CNOT4, DTL, ING5, PYGO1, METAP2, REEP4, RNF214, KLF12, TBC1D2, ZKSCAN8, NFIX, IQCH, GOLM1, CLK2, BAIAP2L2, OSBPL5, GAS2L1, PKN1, SLC26A2, DCBLD1, PAN2, KIF13A, CLNS1A, TNFAIP1, LSR, CBX8, WWP2, ZNF574, RBM17, HSPB1, SRSF5, FAM193A, SYNE2, LARP4, SACS, BRD4, RASSF8, RSF1, LRRFIP2, TRAPPC12, TSC2, SETD5, PTMA, ZNF830, DENND5B, MELK, WDR26, SOD1, FAM169A, ATAD2B, CHLSN, BRCA1, RRM2B, DMXL2, MCM4, MPHOSPH8, RHBDF2, CEP41, FAT1, WWC2, URI1, RERE, TCEAL1, CNST, GLE1, AHNAK, SFSWAP, GAPDH, TBC1D1, KHSRP, AHCTF1, PPP1R14B, SERINC3, ANO6, TBX5, PTTG2, HARS2, SIN3B, NBEAL1, CHAMP1, EIF3B, DPF2, RPS2, PLEC, EI24, VAMP4, MTMR12, KANK1, DGLUCY, SHKBP1, STX7, DPYSL3, NFATC3, PNN, DCAF6, CDK7, PCNP, RAP1GAP2, ADSL, LEMD2, TOX4, KDM1B, WWTR1, ARID2, KIF21A, GPS1, BCL2L13, NAV2, PRPF40B, ATF7IP, EHD2, SLTM, GOLIM4, POM121C, POLR3C, CEP170, PARG, SRSF4, ARPP19, CDK12, HACD3, MLPH, DDX46, MTFR1L, CAPZA2, MAX, RABEP2, RB1, ARCN1, CHD9, ASCC2, PATJ, EAF1, YY1, TUBA1C, KANSL3, ZNF106, USP47, PHACTR4, PRRC2A, COPE, CDK17, CSTF3, EPRS1, EIF2D, EP400, PLEKHA7, WNK1, THAP12, PDCD4, TBC1D10B, DYNC1I2, TP53BP2, NEXN, TJP2, SF1, TNS2, U2AF2, PEX14, PRP4K, NSD3, P2RX2, RGS14, ZC3H11A, INPP5F, SLC26A6, CDC23, NFKBIE, STAP2, KHDRBS1, COPRS, BCLAF3, RANBP2, DHX57, PELP1, NMD3, SUFU, C12orf43, PHF14, KIAA0930, BICRA, RPRD1B, TJP3, PEAK1, MLLT6, MAST4, NF1, SIPA1, SH3BP2, BAP1, USP6NL, NMT1, MTMR4, LRWD1, ZMYM4, MYO1C, C2CD2L, BCAP31, FILIP1, ITSN2, PIK3R4, C19orf33, AIFM1, TGM1, RALGAPB, RPS6, CLK1, SETD2, TFDP1, EMD, MFSD6, EIF4A3, EIF3C, DYNC1LI2, HMGA1, USP28, TACC2, BCL11A, BNC1, ESCO1, DEK, ARAP3, VPS13D, ELF1, SHPRH, MTCL1, NRDC, HNRNPU, BRF1, AP3D1, AFDN, KMT2D, CCAR2, MICALL2, BLTP2, ITGB4, WDR74, MTDH, SACK1A, TRIM29, EYA3, HMGN3, NPHP4, ELAC2, ATAT1, CCNE2, EHBP1L1, FIP1L1, DNMT1, UFD1, KDM2B, PARVA, MGA, TRIM33, GRK6, DMXL1, TTC7B, PGM3, LASP1, SDCCAG8, SGTA, ISCU, TMEM94, MPST, AFF4, ATXN2L, ZNF496, STAU2, SPTBN1, SH3PXD2A, CPSF7, WRAP53, ZBTB21, PITPNM2, CWC22, MON1A, F11R, NCBP1, SSX2IP, RRP8, TOP2A, FBXL20, AFTPH, EHMT2, FLYWCH2, CLUH, IARS1, EIF5B, RGPD3, CLK4, LIMCH1, NUP107, MAP3K5, OXR1, RNH1, COASY, CHERP, RBMS2, CD44, TGFBI, CCSAP, RBMX, WASHC2A, VANGL1, VPS50, PFN1, ITFG2, MCM3, USP34, DNM1L, TMF1, SUV39H2, BAIAP2, PRR12, DVL1, TCEAL6, RSL1D1, EIF3A, CASK, EPS8L2, RPS3, IRF3, MYO9B, GOLGA3, EVA1A, SPINDOC, CCNL1, DCAF5, CASKIN2, DTNBP1, KANK2, NSFL1C, DBT, NHERF1, PLEKHG5, FAM234A, XPO6, MED9, RRP12, PAPOLA, SERTAD3, YWHAE, MAPK14, NUP88, PIAS1, MTMR3, SRP72, PRMT9, DDX39B, ABCC3, CCDC137, REPIN1, RFX7, FBL, ZNF507, CLASP2, RPL30, EXOC4, HMG20A, ARHGAP5, SCAF8, HSPA1A, NUCKS1, MECOM, XPC, ABCC4, CAMSAP3, MRTFB, ZDHHC20, BRD8, STARD3NL, FOSL1, MARK3, BMP2K, STOM, ANAPC4, PRC1, BAZ1B, SLC66A2, POM121, SAAL1, FKBP15, MSH6, CASP8AP2, ENTR1, SNTB2, SLC19A1, DIDO1, WDR4, HSPB2, PBRM1, PTPN1, BRAT1, SOS1, CHD7, WDCP, NASP, CERT1, KIF15, CNOT3, BORCS5, MPDZ, BTF3, ATL2, AFAP1, EHD1, HLTF, ALG3, GRB10, AMPD2, DHX16, HNRNPA1, NME2, HDAC2, SRRT, RAD23A, CHD4, ARHGAP1, RPL11, PTPN3, ANKRD17, SRPK2, ROCK2, ZNF638, EXOSC9, DUS3L, HIVEP1, GPALPP1, CAMKK2, ITPKB, CENPC, UGP2, CAV1, MDM2, PYGO2, PRRC2C, PABIR2, GRIPAP1, AAAS, MTA2, HDGF, TRIM2, ABCC1, DLG5, MAPK1, ZNF768, USP32, UBAP2L, SASH1, NDRG1, PPP2R5D, ASH1L, TMEM237, STIP1, RPAP3, NELFE, STIM2, DOCK10, CSNK1E, SEC31A, C1orf116, MIER3, TJAP1, STK11, RRP36, INTS12, FLCN, CBX5, SEC16A, RREB1, NACA, DENND4C, SP110, ARHGAP27, TANC1, PHF6, MARVELD2, WDR47, MON1B, DST, CLSPN, REPS1, ATF2, POLR3E, IRX5, MIEF1, UNC5B, ZNF639, INTS13, RAI14, PGRMC2, KRIT1, PRPF6, NPM1, RASAL2, BLTP3B, ARAF, NAV1, MAPKAP1, STK11IP, TAF12, EIF2AK3, RPLP0, CNPY2, PLEKHA6, CFL2, FAM177A1, API5, PDE4D, BSG, ARHGEF7, SMARCD2, TASOR2, CEP152, NUP50, RABEP1, PARP12, CLINT1, CCDC86, GCFC2, CNKSR3, EIF4H, SNW1, GSTCD, EPS15, PPIG, LIN9, DDX5, MOB1B, TERF2IP, MAT2A, RUNX1, KAT7, SDCBP, ANKLE2, TPX2, NCBP3, SLC35B2, MICAL3, BCLAF1, RAD51AP1, CHCHD3, MAP2K2, SCML2, SPAG7, RTN1, PNPLA2, INAVA, KDM2A, ZNF687, HNRNPM, RBM34, CTIF, ALKBH5, CAMSAP1, RCHY1, TCF12, PHB2, GAPVD1, BACH1, ANXA2, BAG6, MIGA1, TP53, AKAP10, SRCAP, BAHD1, UMPS, MYCBP2, ARID5B, TES, VIRMA, AGPS, RTN3, TFAP4, SH2D3A, SAP130, PGRMC1, SEC24B, RANBP3, OFD1, MNAT1, ZC3H18, APTX, DNAJC5, MAP7, TUT7, EPN1, PIK3C2A, CDV3, ABI2, RELL1, RAI1, RSRC2, EIF3D, SETDB1, DBN1, PKP3, CCNH, RTN4, WIPI2, RAB11FIP2, MKI67, ZC3H14, PPIP5K2, ARL6IP4, EGFR, HNRNPC, ZNF462, EIF4B, PTPN12, LRRC41, BRD7, ILKAP, PSD3, RPS6KA1, TOPORS, CPNE1, DPYSL2, RIN1, TP63, CDC42EP3, RMDN3, GOLPH3, RNPEP, KMT2A, OTUD4, CCDC9B, ABCF1, PBK, NOTCH4, KLC2, CIT, TFIP11, TCOF1, SERBP1, MICALL1, PDLIM5, ZSWIM8, MIDEAS, KDM5C, LUC7L3, RPL4, CAMK2G, MYLK, ATP2A2, PCBP2, FGD6, EEF2K, OSBPL3, CAVIN3, PWP1, CHAF1A, ERF, FLII, SRSF3, SUCO, WARS1, SLIRP, BCL7C, PHF3, MTCL2, CPEB4, VIM, LUC7L2, LRRC47, FBXW9, RAB6A, LUZP1, APC, SLC4A7, ATG9A, CCNT2, USP1, LAMTOR1, DBNL, ARHGAP45, TGFB1I1, CTPS1, TACC3, AGAP1, RPRD2, EIF4G1, NUP93, SORBS3, NKTR, RBM12B, SPTBN2, BCL9L, TUBA4A, ZFYVE19, CDC42EP4, CNOT2, HUWE1, SFMBT1, PRKD3, EPS15L1, CHD8, AMOTL1, RICTOR, ZRANB2, INPP5J, RALGAPA2, SNRK, ACTN1, RBM8A, ERICH1, ZNHIT6, NUCLEOLIN, EMC4, RBBP6, PACSIN3, BAG4, OCIAD1, HOMER3, CTNND1, ARHGEF18, PER1, CCDC88A, AKAP12, INTS6, FARP1, EIF3F, KRI1, ZBTB38, NOP2, ZMYM3, CDK18, DENR, TSC22D4, EIF3J, NRBP1, PAXBP1, TANC2, RPS27, SENP1, ADAT1, BRWD1, NUP214, ENSA, NSUN2, BRD3, TRPT1, SERPINB5, VPS13A, IRF2BP2, NFIB, CLCC1, CC2D1A, NDE1, SCRIB, KLHDC4, PCF11, SFPQ, DDHD1, UTP14A, SRSF7, TPI1, SKP2, ZNF48, PPHLN1, DCP1B, HSF1, U2SURP, SH3BP4, NUMA1, NFKB2, TERF2, RPL15, HJURP, ZNF551, DNAJC6, MOV10, PDXDC1, TNS3, ARHGEF12, IKBKB, NSD2, LRBA, CDK2, XPR1, INCENP, CIC, BCR, KIF23, GOLGB1, TLK1, NCAPG, NAT10, USP40, PFKP, OPTN, SUMO1, PTPN13, PTPN2, BCL6, STX4, RPS20, HSPE1, NCOR2, GOSR1, MYEF2, PLEKHG3, RUFY2, EPS8, TMPO, SRSF6, ZNF12, TERF1, CEP170B, MEX3C, HPS5, XRCC1, DKC1, TCEANC2, ARHGAP29, NUP35, ZC3H3, LAD1, EIF2AK1, PRKAR1A, SRPK1, MED13, PTDSS1, HNRNPK, HYPK, CLN6, NCAPH2, MAST2, NUBP1, ALDOA, SSH1, KLF13, NMNAT1, TRIO, MAP3K4, ACTG2, STK39, CTDSPL2, AAK1, PRKRA, TAGLN2, THOC1, ARMC10, GINS4, GATAD2A, CDC40, ANKRD13D, PLCB3, PWWP2A, DBR1, PARD3, CREBBP, BLTP1, CCDC82, ATP11C, TRIP11, SMARCA4, MYH10, NSUN5, UBE4B, HMGA2, SCFD1, ANKRD50, DLG1, TDRD1, PVR, ARK2N, COPS8, PDCD5, PTMS, NUP98, SDAD1, TNIP1, SGO1, CHMP2B, UBR4, WDR33, RAPH1, CEP95, TLK2, TRAF2, GPR108, AVL9, NIPBL, BAD, BBX, DHCR7, TBC1D22A, DIP2A, KCTD15, APEH, NGDN, MED24, LTBP3, MCM2, PGM1, PDLIM4, DDX42, SEPTIN9, GOLGA4, ABI1, NFRKB, RFC1, FCHO2, UCK2, WDR62, RAB11FIP1, ZNF618, BCL2L12, PPP1R18, CDK16, CCNL2, HSP90AA1, SQSTM1, ABCC5, C2CD5, SPAG9, SCEL, SACK1D, GPATCH1, CIZ1, BRD1, MAP3K20, RRBP1, ADNP, ARHGDIA, OSBPL1A, ATRIP, SLBP, INTS10, CCNYL1, RBM23, SRSF10, SAFB2, USP39, DCP1A, SSH2, ZCCHC17, GTF3C1, WDR48, MTSS2, SEPTIN11, MICAL1, RNPS1, GRAMD2B, MAP1S, SSBP4, ERBB2, SEC22B, PPP1R12A, GYS1, RPS8, GOLM2, DDX10, TRRAP, XRCC4, FBRS, UBTF, ZFC3H1, PHACTR2, SRSF1, SLC7A2, NCOR1, FANCD2, CENPU, CRELD2, PRKCD, GLCCI1, DSP, ARGLU1, CLASP1, TRPS1, EPPK1, RPS6KC1, KIAA1671, RNF19A, PNISR, ARHGAP35, DOT1L, CHD1, EZH2, CUL4B, PPP6R3, ARHGAP11A, TTC7A, TP53I11, EDC3, EIF2A, UBR5, THUMPD1, ARHGAP23, ARHGEF10, TGOLN2, POLD3, SMG8, SNX17, LPIN1, GRAMD1A, DDX54, RBM6, XPO4, RAD23B, APIP, HSPH1, MCRIP1, CSNK1D, PDZD2, BAZ2A, RAD18, MYC, EPN2, PAN3, RRP1B, CCT6A, FYTTD1, RRM2, MADD, HNRNPH1, TFAP2A, ACLY, TMEM230, SF3A1, NUP155, SUN2, CASC3, NKRF, NADK, UHRF2, TJP1, AJUBA, BCAR1, TBC1D5, RAB34, SSH3, NTHL1, GOT1L1, PKP2, RBM7, ARHGAP12, STRN3, RPTOR, TOM1, ARHGEF2, COL17A1, PHF2, AP3B1, VPS4B, THSD1, NOPCHAP1, HP1BP3, COBL, NONO, STUB1, MIA2, CLK3, BCL7B, TLE4, BOD1L1, RNF4, NEMF, SLC12A2, LIMK1, LPIN3, VCL, PEX1, SLC39A6, SETX, C11orf58, KIDINS220, DCAF15, SPG11, PCM1, NUF2, MPP3, BRAF, VPS13C, DSTN, STARD13, EIF2B4, HNRNPA3, SPECC1, VDAC1, NOL8, GLCE, ATAD2, TRERF1, RAB3GAP1, CDC42BPA, ZKSCAN1, PANK2, SRC, USP10, ANK3, REPS2, INTS3, DNAJB6, PGM2, LATS1, APBB2, RBBP8, BACC1, STAU1, STRAP, FAM91A1, PSEN1, STEAP3, NOL6, DLGAP5, TAF2, CARMIL1, DCAF1, RNPC3, CRK, BUB1, SPIRE1, QSER1, SLAIN2, PPFIBP1, PHF8, PML, SUN1, ADAR, SOX15, PTBP1, RBM15B, MDH1, ZNF592, FOXP4, ABLIM1, ASAP2, PHLDB1, SYNRG, FNIP1, KIAA1217, IRF6, UBE2E2, LARP1, ANLN, PSMF1, DDX59, TEX264, USP5, TAB3, KNL1, SIPA1L2, TPM1, INSC, LMNA, NHSL3, OSBPL8, RBM26, MPHOSPH10, NDRG3, PHC2, MLIP, IFT43, ATXN2, CLIP4, SLC39A7, RRAS2, CXXC1, KDM3B, GFPT1, SKA3, PIKFYVE, MIA3, ESCO2, ESYT1, SLCO4A1, HAUS8, SET, CEP43, NEDD4, SENP6, ACACA, BIN1, FAM219A, BNIP2, IKBKG, IQSEC1, MAP4K5, GLYR1, STIM1, PDLIM2, SON, ZC3HAV1, LIPE, SF3B1, SLC39A10, SH3BP5L, PRDM2, SPTAN1, PRKD1, JMJD1C, NUP188, TMEM245, GPATCH2, CLN3, BYSL, PPP1R37, SSR1, ESYT2, SH2D4A, GSK3B, CDK14, PPP1R2, ADCY9, SZRD1, TTN, TASOR, ADD1, CAST, CEP112, TKT, WRNIP1, IWS1, EXOC1, LRRFIP1, AAGAB, NBN, COBLL1, TCF3, RC3H1, FNDC3A, SRGAP1, MATR3, BICD2, CANX, DPM1, SUZ12, HMGN1, PLB1, ENO1, GTF2F1, SEPTIN8, SIRT1, ILRUN, MRE11, UFL1, FKBP5, STAG2, CASZ1, TBC1D15, PTDSS2, AFF1, MAP3K21, PAFAH1B2, EIPR1, SUGP2, LBR, POGZ, RBM5, DCBLD2, AKAP9, DDX39A, PHC3, NAA15, PRPF38A, SMARCA2, NCK2, NELFA, DNAJC21, GTF3C2, DLGAP4, CAP1, MTCH1, MINK1, RPL32, TP53BP1, ADAM15, UIMC1, CTTN, HIP1, DMTN, AKAP8, ATP13A1
